Paper: PMC10746608 (part 16 of 37)
Source: Rummagene, which extracts columns of genes from supplementary tables. Genes are given as human symbols even where the study used another organism, and not in the table's order.

Column: 427_2023_709_MOESM4_ESM.xlsx-SOX2_targets_enrichment-Unnamed_3
Caption: goal, we first performed enrichment analyses on the lists of the known targets of **4**  Supplemental data file 4. GO analyses of TFs KLF4, MITF, NR3C1, and SOX2. (XLSX 2673 kb)
Genes (176): ADCY1, AHCTF1, AHCYL1, AHR, AKAP13, APP, ARAF, ARHGAP1, ARHGEF26, ARNT2, B4GALT1, BECN1, BLM, BMP2, BMPR2, BRCA1, BTG2, CAB39L, CALML4, CAMK2D, CAP1, CBLB, CCNC, CCNH, CCNT2, CCP110, CDA, CDKN1B, CDKN1C, CELF1, CELF2, CELSR2, CERK, CHD9, CHRM3, CITED1, CLDN2, COL15A1, COL16A1, CPNE8, CPSF6, CRABP2, CREBBP, CRTC1, CSF3R, CTSZ, CXCL8, DAXX, DDC, DGKD, DGKE, DOCK4, EDN1, EI24, ELK1, EML4, ERBB3, ETS1, FGF1, FGF2, FLT1, FLT4, FOXA1, FOXC1, FOXD3, FZD1, FZD10, GATA6, GLS2, GPC1, GRIA1, GRIA2, GSK3A, GSK3B, H2AC18, H2BC15, HDAC1, HDAC2, HHIP, HIP1, HNRNPU, HSP90AA1, IFITM1, IFITM3, IFT172, IGF1R, IL1RAP, IL1RN, INPPL1, IQGAP1, IRS1, ITGB1, ITGB3, ITGB5, ITPR2, ITSN2, LAMA4, LAMC2, LAMC3, LEF1, LPGAT1, MAGED1, MAML2, MAOA, MAP2K1, MAP2K3, MBTPS1, MDC1, MOV10, MVK, NCF2, NCOA1, NDST1, NFAT5, NOTCH1, NRG1, NRP1, NRP2, OXTR, PARP6, PFKFB3, PGAP1, PIK3CD, PIK3R1, PLA2G1B, PPP2R1B, PRR5, PSENEN, PTEN, PTPRU, PVR, QPRT, RALB, RASGRF2, RBPJ, RGS4, RNF14, RNF2, RORA, RPL30, RPL5, RYR2, SDC4, SEC23A, SEMA5A, SERPINE1, SETD5, SH3GL3, SHC1, SHC4, SLC26A2, SLC4A1, SLC4A2, SMARCD3, SMC5, SNAP25, SOWAHC, SOX21, SPARC, SRC, STXBP2, SUMO1, TCF7, TFRC, THRB, TLE3, TNC, TRAF3IP2, TRIO, UBE2D3, WASL, XBP1, YAP1, YWHAE, ZNF175, ZNF331

Column: 427_2023_709_MOESM4_ESM.xlsx-SOX2_targets_enrichment-Unnamed_4
Caption: goal, we first performed enrichment analyses on the lists of the known targets of **4**  Supplemental data file 4. GO analyses of TFs KLF4, MITF, NR3C1, and SOX2. (XLSX 2673 kb)
Genes (196): ABCD3, ABL1, ABLIM2, ACSM3, ADCY3, ADRB1, AMT, ANKLE2, ARAF, ARHGAP1, ARHGAP8, ARHGEF28, ASH2L, ATN1, ATP2A3, B4GALT1, BMPR2, CALML4, CAMK2D, CBFB, CBLC, CCN2, CCNC, CCND1, CCND3, CCNH, CDH8, CDKN1B, CEBPD, CELF4, CETN3, CHD9, CHRM3, CHRM4, CITED1, CITED2, CLDN1, CLDN2, CNOT6L, COL12A1, COX16, CREB3L4, CREBBP, CRTC1, CSF3R, CSN3, CUL5, CXCL8, DYRK2, EDA, EGFR, EHMT2, EIF4A1, ELAVL1, ELK1, ENO1, ETS1, F11R, F13A1, FARP2, FGF1, FGF2, FGF4, FHL2, FOXC1, FZD10, GLDC, GSK3A, GSK3B, H2BC14, H3C1, HDAC1, HDAC2, HPSE2, HSP90AB1, HSPA5, HSPB1, IFT172, IL1RN, IL2RG, INPPL1, IRS1, IRS2, IRS4, ITGB1, ITGB3, ITGB5, ITPR1, ITPR3, ITSN1, JUN, LAMA1, LAMA2, LAMA3, LAMA4, LAMC3, LCLAT1, LEF1, LIPE, LRPAP1, LTBP1, MAML2, MAP2K1, MAP3K1, MAP3K3, MCM7, MMP24, MOSPD2, MT1X, MYC, MYLK2, NCF2, NMNAT3, NOTCH1, NPM1, NPY2R, NR1I3, NR3C1, NR6A1, NRG2, NRG3, NRP2, NUMBL, ONECUT1, PDGFB, PDHB, PIK3CD, PIK3R1, PITPNB, POP5, PPP1R13B, PPP2R1A, PPP3CA, PRDM14, PREX1, PRF1, PRKAG1, PRKDC, PSMD8, PTEN, PTPRF, PXN, RASGRF2, RBPJ, RFC3, RGS2, RGS3, RPL3, RPL30, RPS6KA3, RRAS, RYR2, SCOC, SEMA3A, SERPINE1, SETD2, SETD7, SH3KBP1, SHC1, SHC3, SLC2A1, SLC4A2, SLC7A11, SMAD3, SMARCD3, SOX2, SOX21, SPARC, SPINT2, SRC, STAT1, STAT3, STAT5A, TCF7, TCF7L1, TEAD4, TESK2, TFRC, TGFB1I1, THRA, TMF1, TNC, TRIO, TRRAP, TSKU, UBE2D3, UBE3A, USP38, VASP, VIPR1, WASL, WIPF1, WWTR1, XBP1, ZBTB35, ZNF175

Column: 427_2023_709_MOESM4_ESM.xlsx-SOX2_targets_enrichment-Unnamed_5
Caption: goal, we first performed enrichment analyses on the lists of the known targets of **4**  Supplemental data file 4. GO analyses of TFs KLF4, MITF, NR3C1, and SOX2. (XLSX 2673 kb)
Genes (209): ABL1, ABL2, ABLIM3, ACTN1, ADCY2, ADH7, ADRB2, AGO3, AHR, AKAP11, ALCAM, ARAF, AREG, ARHGAP1, ARHGAP17, ARHGAP35, ARHGAP8, ARHGEF26, ARHGEF28, ASNS, ATN1, ATP2A2, BCL2L11, BHLHE41, BLM, CALCRL, CALML4, CAMK2B, CBLB, CBLC, CBY1, CCN2, CCNC, CCND1, CCND3, CD82, CDC20, CDH7, CDH8, CDH9, CDKN1B, CERK, CHD9, CHRM4, CHRM5, CISD1, CITED2, CLDN1, CLDN2, CLTC, COL16A1, COMT, CREB3L1, CREB3L4, CRKL, CRMP1, CRTC1, CUL1, CXCL8, DDX5, DGKB, DGKD, DHX9, DPYSL5, ECE1, EDEM1, EGF, EGFR, EGR2, EHMT2, ELK1, EN2, ETS1, ETS2, F11R, F13A1, FAF1, FES, FGF1, FGF2, FGF3, FGF5, FHL2, FLT4, FN1, FOXO3, FRAT1, FZD10, GATA6, GDI1, GLS, GLS2, GNAI1, GRIK2, GSK3A, H2AJ, H2BC17, HDAC1, HDAC2, HEXB, HMGCR, HSPA5, HSPB1, HTR7, IFITM1, IGF1R, IL1RAP, INPPL1, IRS1, IRS2, IRS4, ITGA3, ITGB3, ITGB5, ITPR1, ITPR2, ITSN1, JMJD1C, LAMA1, LAMA2, LAMC1, LAMC3, MAML2, MANEA, MAP2K1, MAX, MED1, MYC, NLK, NOTCH1, NRP1, NSDHL, NT5C2, OXTR, PDCD6, PDGFB, PHLPP1, PIK3CD, PIK3R1, PIK3R2, PIK3R3, PNP, PPM1B, PPP3CA, PRF1, PRIM2, PRKAG1, PRKAG2, PRKDC, PSMD7, PTCH1, PTEN, PTPRM, PXN, RARG, RASGRF1, RASGRF2, RBPJ, RFC4, RGS2, RGS3, ROBO1, RORA, RORB, RPL3, RPL31, RPL7, RPS6KA3, RYR2, SALL1, SEMA3A, SERPINE1, SET, SH3KBP1, SHC1, SLC4A3, SLC7A11, SMC5, SMURF1, SNAP25, SOX2, SPARC, SRC, SRP54, ST6GAL1, STAT1, STAT3, TCF7, TESK2, TFRC, TGFA, TGFB1I1, TGFB2, THBS1, THRB, TNC, TNFAIP6, TRADD, TRIO, TTF1, UXS1, VAV3, VIPR1, WASL, WIPF1, WIPF2, WWC1, WWOX, ZFP36

Column: 427_2023_709_MOESM4_ESM.xlsx-SOX2_targets_enrichment-Unnamed_6
Caption: goal, we first performed enrichment analyses on the lists of the known targets of **4**  Supplemental data file 4. GO analyses of TFs KLF4, MITF, NR3C1, and SOX2. (XLSX 2673 kb)
Genes (208): ADCY2, ADCY4, AHCYL1, AKT3, ALCAM, AMOT, AQP3, ARAF, AREG, ARHGAP17, ARHGAP18, ARHGAP35, ARHGDIA, ARHGEF10L, ATP2A3, ATP5F1C, BAG4, BCL2, BRK1, CASP9, CBLB, CBLC, CCN1, CCNC, CCND1, CCND3, CDH1, CDH6, CDH9, CDK5, CDKN1B, CEBPD, CENPA, CHRM4, CHRM5, CLDN1, CLTA, CLTC, COL14A1, COX4I1, CREB3L1, CREB3L2, CRKL, CSE1L, CTSW, CUL1, CXCL1, CXCL16, CXCR4, CYTH3, DAXX, DCAF5, DCC, DGKB, DLX5, DOCK9, DPPA4, DPYSL2, EFNA5, EGFR, EGLN3, EHMT1, EHMT2, ELK1, EN1, ENAH, ERBB4, F11R, FASLG, FGF1, FGF2, FGF3, FGF4, FOXG1, FOXO1, FRAT1, FRAT2, FZD10, FZD7, GAB2, GBA2, GDI1, GJA1, GLS, H2AC20, H2BC11, H2BC17, H3C12, H3C7, HADH, HDAC1, HEXA, HGF, HHEX, HIP1, HMGB1, HNRNPU, HTR2A, ICAM2, IFITM2, IGF1R, IL1RAP, IL1RN, IL2RG, INPPL1, INSIG2, IRS1, IRS2, IRS4, ITGB3, ITPR3, ITSN1, JUN, KLK3, KMT2C, LAMC3, LEF1, LIN9, LMAN1, LSM10, MAML2, MAP3K1, MAPK9, MAPKAP1, MCM7, N4BP2L2, NCOA2, NEDD4L, NOG, NOTCH1, NPY1R, NR3C1, NT5C3A, NTN1, PAK1, PARP4, PDE4B, PDGFA, PHLPP1, PIK3CD, PIK3R1, PIK3R2, PIK3R3, PITPNB, PITX2, PPP1CC, PRDM9, PREX1, PRKCZ, PSMD7, PSMD8, PTEN, PTPRM, PXN, RALBP1, RASGRF1, RASGRF2, RBPJ, RHOA, ROBO1, RORA, RPL31, RPS6KA5, RRN3, RTCB, SDC4, SDR16C5, SEMA3A, SEMA7A, SERPINE1, SH3KBP1, SHC1, SHH, SIX1, SLA, SLC2A1, SLC2A3, SLC4A3, SLC8A1, SLIT2, SMARCAL1, SOX2, SPARC, SPINT2, STK4, STMN2, TCF7, TFRC, TGFA, TGFB1I1, THBS1, THRA, TIAL1, TNC, TNFAIP3, TNFSF10, TRIO, TRRAP, UBE2C, UBE2D3, UBE2E1, UBE2L6, VAPA, VCP, WASL, WIPF2, WNT8A, YEATS4

Column: 427_2023_709_MOESM4_ESM.xlsx-SOX2_targets_enrichment-Unnamed_7
Caption: goal, we first performed enrichment analyses on the lists of the known targets of **4**  Supplemental data file 4. GO analyses of TFs KLF4, MITF, NR3C1, and SOX2. (XLSX 2673 kb)
Genes (217): AATF, ACVR1, ADCY3, ADRA1D, AGO4, AKT3, AMOT, AP2A1, ARAF, AREG, ARHGAP35, ARHGAP5, ARHGEF10L, ASAP1, AURKB, BCL11A, BHLHE41, BLNK, BMPR1B, BRK1, BST1, CALML4, CAPNS1, CASP9, CBLB, CBLC, CCND1, CCND3, CCNH, CDC23, CDH5, CDH7, CDH8, CDH9, CDKN1B, CETN2, CFL1, CHRM5, CLASP1, CLDN1, CLP1, CLTA, CREB3L2, CREBBP, CRKL, CSE1L, CSNK2A2, CUL1, CYP26B1, CYTH3, DEPTOR, DLL1, DLX5, DOCK9, DPYSL4, DSCC1, EBF1, ECI2, EEF2K, EGFR, EHMT1, EIF2AK3, ELK1, ERBB2, ERBB3, EREG, ERLIN2, ETS2, FADS1, FAM13A, FASLG, FES, FGF1, FGF2, FGF3, FGF4, FGF5, FHL2, FRAT2, FUT8, FZD10, GAB2, GATA3, GDE1, GLI2, GLUD1, GNA13, GNAI1, GOLGA2, GOLGA4, GRM3, H2BC11, H2BC13, H2BC17, H3C8, HDAC1, HEY1, HMGB1, HNRNPR, HP, HSP90AB1, HSPB1, IFIT1, IFITM2, IGF1R, IL1RAP, INSIG1, IQGAP1, IRS1, IRS2, IRS4, ITPR2, ITSN1, KDR, LAMA1, LAMA3, LAMC2, LEF1, LIN9, LIPE, LOXL3, MAP3K1, MAPK9, MAX, MDM2, MED16, MRE11, MYB, MYC, MYLK, NDST4, NEDD4L, NEO1, NLK, NPPB, NR3C1, PAK1, PDE4A, PDE4B, PIK3CD, PIK3R1, PIK3R2, PIK3R3, PKMYT1, PLAU, PLCL2, PLXNA2, PNP, PPP1CC, PPP2R1B, PPP3CA, PRDM1, PREX1, PRKACB, PRKAG1, PRKAG2, PRKCA, PRKCSH, PRKCZ, PROS1, PTEN, PTGS2, PVR, PXN, RAB2A, RAC2, RASGRF1, RASSF1, RBPJ, RGS9, RIIAD1, RORA, RPL31, RPL34, RPS6KA3, RPS6KA5, SALL1, SERPINE1, SETD6, SIN3B, SLC12A6, SLC2A1, SLC8A1, SNAPC5, SOCS3, SOX17, SOX2, SOX21, SPINT2, SPP1, SPPL2A, SPRED1, SRC, STAB2, STAT1, SULT1A1, TGFA, TNC, TNFAIP2, TNFSF10, TOB2, TPGS1, TTF2, UBE2D3, UBE2L6, UBE3A, VIPR1, VIPR2, VLDLR, VPREB3, WASL, WIPF1, WNT5A, WWTR1, XYLT1, ZIC3, ZMYM2

Column: 427_2023_709_MOESM4_ESM.xlsx-SOX2_targets_enrichment-Unnamed_8
Caption: goal, we first performed enrichment analyses on the lists of the known targets of **4**  Supplemental data file 4. GO analyses of TFs KLF4, MITF, NR3C1, and SOX2. (XLSX 2673 kb)
Genes (233): AANAT, AATF, ACACA, ACVR1, ADCY2, AGO1, AKAP13, AKR1B1, AKT3, AMOT, AP2A1, ARAF, AREG, ARHGAP35, ARHGAP5, ARHGAP6, ARPC1A, ASNS, ATAD2, ATP2A2, ATP2A3, AURKB, BCL2, BCR, BDKRB2, BLNK, BMAL2, BMF, BMPR1B, BRCA1, BTC, BTRC, BUB1B, CAP2, CASP3, CBLB, CCNC, CCND1, CCND3, CCNH, CDC14B, CDH1, CDH4, CDH6, CDH8, CENPB, CFL1, CLDN1, CLTA, COX7C, CREB3L4, CREBBP, CRKL, CTSV, CUX1, CYTH2, DCAF4, DLX6, DPYSL4, DPYSL5, DYNC1LI1, EGFR, EGLN2, EHMT1, EHMT2, ELK1, ENO1, EPHB2, ERBB3, ERBB4, ETS1, FASLG, FGF1, FGF2, FGF3, FGF4, FGF5, FOXG1, FRAT1, FRAT2, FYN, FZD10, GAB2, GATA2, GDE1, GHR, GLI3, GLUD2, GOLGA2, GPC1, GRK5, GRM2, H2BC11, H2BC12, H2BC13, HDAC1, HEY1, HGF, HMGB1, HMGCR, HSPD1, HTR7, IGF1R, IL18RAP, IL1RAP, INHBB, IQGAP1, IRS1, IRS2, ISL1, ITPR3, ITSN1, JMJD1C, KPNA2, LAMA4, LAMC1, LAMC2, LAMC3, LEFTY1, LFNG, LGALS2, LIPH, LOXL4, LRP5, LRP8, MAGOH, MAN2A2, MAP2K1, MAP3K8, MAPK1, MAPKAP1, MCF2, MED1, MED12, MED18, MOGAT1, MRPL40, MT1X, MYC, NEUROD1, NKD1, NLK, NOTCH1, NR1H3, NRG1, NSDHL, NT5E, NTN1, OTUD7B, PAK1, PDE4B, PDE8B, PDGFA, PDHB, PDK4, PHAX, PIK3CD, PIK3R1, PIK3R2, PIK3R3, PLCE1, PLXNA1, PMAIP1, PPP1CC, PPP2R1A, PPP2R1B, PPP3CA, PRDM1, PRKACB, PRKAR1A, PRKCZ, PSEN2, PSMD7, PTEN, PTGS2, PTK2, PVR, PXN, RABGEF1, RAC1, RAP1GAP, RASSF1, RBPJ, RGS6, RHOA, RNMT, RORA, RORB, RPL34, RPS6KA2, RPS6KA3, RPS6KA5, RXRA, SALL4, SAV1, SEMA3A, SERPINE1, SETD7, SLC12A7, SLC26A11, SLC2A1, SLCO2B1, SMAD6, SNAPC1, SNX1, SOWAHC, SOX17, SOX2, SRC, STAT3, TCF7, TNC, TNFRSF10B, TNFSF10, TNKS, TP53AIP1, TRADD, TRAF3IP2, TRIM28, UBE2D3, UBE3A, VIPR2, VPREB1, VPS36, WASL, WIPF2, XYLT1, YBX1, ZDHHC21, ZIC3, ZMYM2, ZMYND8, ZNF423

Column: 427_2023_709_MOESM4_ESM.xlsx-SOX2_targets_enrichment-Unnamed_9
Caption: goal, we first performed enrichment analyses on the lists of the known targets of **4**  Supplemental data file 4. GO analyses of TFs KLF4, MITF, NR3C1, and SOX2. (XLSX 2673 kb)
Genes (232): ABL1, ADCY1, ADD3, ADRA1A, ADRB1, AGO2, AHR, AKT3, AP2A1, AP2M1, APH1A, ARHGAP35, ARHGAP4, ARHGAP5, ARID4B, ATP2A2, BID, BRCA1, BSG, BTRC, CACYBP, CASP3, CASP9, CCN2, CCNB2, CCNC, CCND1, CCND3, CDC14B, CDC20, CDC25A, CDH2, CDH3, CDH6, CDH7, CDH8, CEP250, CKS1B, CLASP2, CLDN2, CLP1, CLTC, COX5A, CPT1A, CREB3L1, CREB3L4, CRKL, CRMP1, CSNK2A1, CTSS, CUX1, CXCL3, CXCR4, DIAPH1, DLX6, DMBX1, DOCK10, DOCK8, DPYSL2, DPYSL5, EDN1, EGFR, EHMT2, EIF2S1, ELK1, ENO3, EPAS1, EPHB1, ERBB2, ERBB3, ETS1, F11R, F13A1, FES, FGF1, FGF2, FGF3, FGF4, FGF5, FGF9, FGFR1OP2, FN1, FOXG1, FOXO3, FRAT1, FYN, FZD10, GALNT1, GJA1, GLI2, GLI3, GNA14, GNAI1, GNAI2, GNG10, GRK3, GRM4, GSC, H2AC20, H2BC13, H3C10, HAL, HEY2, HIF1AN, HIPK2, HOXB13, HOXC13, HS6ST1, IFI35, IFNAR2, IGF1R, IL10, INPPL1, IQGAP1, IRAK1, IRS2, ITGA1, ITGB3, ITSN1, JUNB, KIF5A, KLK3, KMT2C, KNL1, LAMA3, LAMC1, LARS2, LEFTY2, LIN9, LIPC, MAN1A2, MAP2K1, MAP2K3, MAPK1, MAPK9, MSH2, MT1X, MYB, MYC, MYLK, NARS2, NCK2, NDST3, NLK, NOG, NOTCH4, NR3C1, NRG1, NUDT3, PAPOLA, PARK7, PDE4A, PDE8A, PDGFA, PDIA6, PDK3, PDK4, PIK3CD, PIK3R1, PIK3R2, PLAU, PLOD2, PLXNA2, PMAIP1, PNP, PPP1CC, PPP2R1A, PPP2R1B, PRDM1, PREX1, PRIM1, PRKACB, PRPF19, PRRG4, PSMD8, PTEN, PTGS1, PTK6, PTPRF, PVR, RABGEF1, RAC2, RASGRF1, RASGRF2, RASSF1, RASSF5, RBPJ, RDH11, RGS2, ROBO1, RORA, RPL34, RPL9, RPS6KA3, RPS6KA5, RXRA, SEMA3A, SHC1, SLC12A6, SLC16A7, SLC1A5, SLC34A2, SMAD5, SMAD6, SMARCAD1, SMARCD3, SMC5, SNAPC3, SOX17, SOX2, STAT3, STMN1, SUMO1, TBX20, TGIF1, THBS1, THRB, TJP1, TLE3, TM7SF2, TNFAIP3, TNFSF11, TOB2, TRADD, TTF1, UBE3A, USP8, WASL, XPC, XPO1, YBX1, ZMYM2

Column: 427_2023_709_MOESM4_ESM.xlsx-SOX2_targets_enrichment-Unnamed_10
Caption: goal, we first performed enrichment analyses on the lists of the known targets of **4**  Supplemental data file 4. GO analyses of TFs KLF4, MITF, NR3C1, and SOX2. (XLSX 2673 kb)
Genes (243): ACTN1, ADRA1B, ADRA1D, AKT3, ARAF, ARHGAP1, ARHGAP35, ARHGAP4, ARHGAP5, ARHGAP6, ARHGEF10L, ATM, ATP5F1C, BCL2L11, BID, BMAL2, BRCA1, BRIP1, BTRC, CA3, CACNA1D, CADM2, CASP3, CASP9, CBLC, CCAR2, CCN1, CCN2, CCNB2, CCND1, CCND3, CDC20, CDC25B, CDH1, CDH2, CDH5, CDH6, CDH7, CDH8, CEP250, CHD9, CKS1B, CLDN1, CNGA3, COL11A1, CREB3L1, CREB3L2, CREB3L4, CRKL, CRMP1, CUX1, CXCL1, CXCL8, CXCR4, DCN, DGAT1, DKK2, DPYSL2, ECE1, EDN1, EGFR, EIF2AK3, ELAVL1, ELK1, EPHB4, ERBB3, ETS1, F11R, FAM13A, FAM91A1, FGF1, FGF2, FGF3, FGF4, FGF5, FGF9, FGFR1OP2, FHL1, FOXO1, FOXO3, FRAT1, FRAT2, FRS2, GABARAPL2, GATA3, GBA2, GJA1, GLI2, GLS, GNA15, GNAI1, GNG2, GOLGA4, GRK6, GRM7, H2AC7, H2BC12, H2BC13, H3C11, H4C14, HEY1, HEY2, HK2, HOXA1, HS6ST2, HSPB1, HSPD1, IGF1R, IL12B, IL6, IL6R, INHBA, IQGAP3, KCNH8, KDR, KPNA2, LAMA4, LEFTY1, LMBR1, LMNB2, LONP1, LPAR4, LRAT, LRIG1, LSM10, MAGI1, MAN2A1, MAP2, MAP2K1, MAP2K3, MAP2K7, MAPK12, MAPK8IP1, MAPK9, MECP2, MED16, MED17, MOB1A, MOGS, MTMR4, MYB, MYC, NAMPT, NANOG, NARS1, NCK2, NCOA1, NLK, NNT, NR2C2, NR3C1, NR4A2, NRG2, NRG3, OTX2, PAK1, PAPOLA, PARK7, PDE4A, PDK1, PHLDA2, PIK3R1, PIK3R3, PIM1, PIP5K1C, PITX2, PKMYT1, PLAU, PLCG1, PLOD1, PLXNA1, PPP1CC, PPP2R1A, PPP2R1B, PPP3CA, PRDM1, PREX2, PRKACB, PRKAG2, PRKCZ, PRKN, PSMD7, PTEN, PTK2B, PTPRF, PTPRO, PVR, PXN, RAC1, RAP1B, RAP1GAP, RASGRF2, RASSF1, RASSF5, RBPJ, RDH10, ROBO1, RORA, RORB, RPL7, RPL9, RPS6KA2, RPS6KA3, RPS6KA5, RSF1, SALL4, SERPINE1, SESN3, SETD7, SH3GL2, SHH, SKIL, SLC12A7, SLC15A1, SLC1A5, SLC39A6, SLC7A11, SMPD2, SOCS3, SOX17, SPARCL1, SRC, STK4, STMN1, STMN2, STS, SUMO1, TBX20, TBXT, THBD, TIPRL, TNRC6A, TOB1, TP53AIP1, TREM2, UBE2L6, VEGFA, VPS35, WASL, WNT5A, YBX1, ZC3H12A, ZFP36

Column: 427_2023_709_MOESM4_ESM.xlsx-SOX2_targets_enrichment-Unnamed_11
Caption: goal, we first performed enrichment analyses on the lists of the known targets of **4**  Supplemental data file 4. GO analyses of TFs KLF4, MITF, NR3C1, and SOX2. (XLSX 2673 kb)
Genes (227): ACACA, ACSL1, ACVR1, ADAP1, ADRA1A, ADRA1B, AKAP13, AKT3, ALCAM, ANKS1B, AREG, ARHGAP12, ARHGAP17, ARHGAP35, ARHGAP4, ARHGAP5, ARHGDIA, ATM, BCL2L11, BDKRB2, BRCA1, BSG, CACNA1C, CASP3, CASP9, CBLC, CCAR2, CCND1, CCND3, CCP110, CDC20, CDC23, CDC26, CDCA7L, CDH1, CDH2, CDH4, CDH5, CDH6, CDH7, CENPA, CFL1, CHEK1, CHL1, CLTA, COL12A1, CPS1, CREB3L1, CREB3L4, CRKL, CSNK2A2, CUL1, CUL2, CX3CL1, CXCL3, CYP1B1, DAXX, DDIT3, DHX15, DLL1, DNAJC3, DOCK11, DOT1L, DPYSL2, DPYSL3, EEF2K, EGFR, ELK1, ENO1, EPHA1, EPHB3, ERBB2, ERF, ETS2, F11R, FAF2, FASLG, FGF1, FGF2, FGF20, FGF3, FGF4, FGF5, FGF9, FGFR1OP2, FHIT, FN1, FOXO1, FOXO3, FYN, GAB1, GABARAPL1, GATA6, GJA1, GLI2, GNA11, GNA13, GNAI1, GNG10, GOLGA4, GRIN2A, GTF2I, H2AC20, H2AC7, H2BC12, H2BC26, H3C1, H3C2, HK2, HNRNPU, HOXA1, HS6ST3, HSP90AA1, IGF1R, IL12A, IL12B, IQGAP3, IRS2, ITSN1, JAK1, JUNB, KDR, LAMA4, LAMC2, LATS2, LDHD, LIPE, LMAN1, LMNB2, LRP5, LUC7L, MAP2K1, MAP2K3, MAP3K8, MAPK1, MAPK10, MAPK9, MCL1, MED12, MED17, MGAT5, MYB, MYC, MYLIP, MYLK, NAMPT, NANOS3, NCOA3, NCOR2, NCSTN, NDST1, NR2F2, NRG3, NRXN1, NTF3, NTN1, OTX2, PAK1, PAK5, PARP16, PDE8B, PHLDA1, PIAS4, PIK3CA, PIK3CD, PIK3R1, PIK3R2, PIP4K2A, PLA2G4A, PLAU, PLCG1, PLCG2, PPP1CC, PPP2R1A, PPP2R1B, PPP3CA, PREX1, PREX2, PRKACB, PRKCA, PRKCH, PRKCI, PRKCZ, PSIP1, PSMD8, PTEN, PVR, RAC1, RAC2, RAP1GAP, RGS4, RHOA, RPL7, RPL9, RPS6KA2, RPS6KA3, RPS6KA5, RUNX2, RXRA, SAT1, SEMA3E, SH3GL2, SHH, SIRPB1, SLC16A9, SLC2A3, SLC34A2, SLC38A1, SLC8A1, SOCS3, SUMO1, TBL1X, TGIF2, THBS1, TNFSF10, TNRC6A, TNRC6B, TP53AIP1, TREM2, UBB, USP8, VPS36, WNT11, WNT5A, WRN, YWHAQ, ZSCAN10

Column: 427_2023_709_MOESM4_ESM.xlsx-SOX2_targets_enrichment-Unnamed_12
Caption: goal, we first performed enrichment analyses on the lists of the known targets of **4**  Supplemental data file 4. GO analyses of TFs KLF4, MITF, NR3C1, and SOX2. (XLSX 2673 kb)
Genes (240): AATF, ABL2, ACSL6, ACTN4, ADRA1A, ADRA1B, AHR, AKAP12, AKAP13, AKT3, AMOT, AP2M1, APOE, ARHGAP1, ARHGAP35, ARHGAP6, ARHGDIA, BCL2, BCL2L11, BCR, BID, BIRC6, BMP4, BMPR1A, BSG, CA2, CAPN15, CASP3, CASP7, CASP9, CAVIN1, CCN1, CCN2, CCND1, CCND3, CD2BP2, CDC23, CDH1, CDH2, CDH3, CDH4, CDH5, CDH6, CDH7, CER1, CHAC1, CHEK2, CLDN1, CLTA, COL11A2, CREB3L1, CREB3L2, CRKL, CTNNA1, CTSL, CYP1B1, CYP26B1, CYTH4, DAXX, DLL1, DOCK1, DOCK7, DTX4, EFNA5, EGFR, EGLN1, ELK1, EOMES, EPB41L1, EPHA4, EPHB2, ERBB4, ERC1, EREG, F11R, FASLG, FGD1, FGD4, FGF13, FGF17, FGF2, FGF20, FGF3, FGF4, FGF5, FGF9, FGFR1OP2, FHIT, FOS, FOXD3, FOXO1, FOXO3, FRAT1, FRS2, FYN, GATA2, GBX2, GJA1, GNA12, GNAO1, GNG4, GOLGA1, GRM8, GSTK1, GTF2F2, GYS2, H2AC20, H2AC7, H2BC26, H3C3, HDAC7, HDAC9, HERC4, HEY2, HK3, HNRNPR, HOXC13, HS2ST1, IFI35, IGF1R, IL12A, IL12B, IL1R1, IL6R, IRS2, JAK3, KALRN, KDR, KIF13B, KMT2B, KRT6A, KRT6B, LAMC1, LAMP2, LIPE, LRAT, LYPD1, MAN1C1, MAP2K1, MAP2K3, MCF2L, MCL1, MED14, MSH6, MT2A, MYBL2, MYC, MYLK, MYO18A, NCK2, NFKBIA, NFRKB, NOG, NR3C1, NSDHL, NT5C1B, PAK1, PARD6B, PDE8A, PDK4, PDPK1, PHLDA2, PIK3CD, PIK3R1, PITX2, PLAU, PLCB4, PLCE1, PLXNA2, PLXNA4, PMVK, POLD4, PPARGC1A, PPP1CC, PPP2R1A, PPP2R1B, PPP3CA, PRCC, PRDM1, PREX1, PREX2, PRKACB, PRKCA, PRKCH, PRKCI, PRKCZ, PSEN2, PSMD7, PSMD8, PTK2, PYCARD, RAC1, RAP1B, RASSF1, RASSF5, RELN, ROBO1, RORA, RPL7, RPS14, RPS6KA2, RPS6KA3, RPS6KA5, RRAS, RUNX2, SALL1, SDC3, SEMA3E, SESN3, SIN3B, SKP2, SLC15A1, SLC15A2, SLC34A2, SLC8A1, SNRPD3, SOCS2, SOX7, STARD5, STK36, SUFU, TBX5, TCL1A, TFPI, TGFBR2, TGIF1, THBS1, TLE3, TM7SF2, TNN, TNRC6B, TNRC6C, TP63, TTF1, UBB, UBE3A, WNT11, XPO1, YWHAQ, ZMIZ1

Column: 427_2023_709_MOESM4_ESM.xlsx-SOX2_targets_enrichment-Unnamed_13
Caption: goal, we first performed enrichment analyses on the lists of the known targets of **4**  Supplemental data file 4. GO analyses of TFs KLF4, MITF, NR3C1, and SOX2. (XLSX 2673 kb)
Genes (248): ABL1, ACOT7, ACSL5, ADCY7, AKAP13, AKT3, ANKS6, AOX1, AP1S2, AP2M1, APH1A, APOE, AREG, ARHGAP1, ARHGAP35, ARHGDIA, ARHGEF10L, ARL5B, ARL6IP5, AURKB, BAG4, BAIAP2L1, BCL2L11, BNIP3L, BRCA1, BTRC, CACNG7, CASP10, CASP3, CASP7, CASP9, CAVIN1, CBLB, CCND1, CCND3, CD36, CDC23, CDC27, CDCA8, CDH1, CDH2, CDH24, CDH3, CDH4, CDH5, CDH6, CDON, CER1, CHEK2, CHGB, CHL1, COL4A1, CPT1A, CREB3L1, CREB3L2, CRIPTO, CSNK2A1, CTCF, CTH, CX3CL1, CXADR, CXCL5, DAB1, DAPK1, DCT, DPYSL3, DVL2, ECE1, EDN1, EGFR, EHMT1, ELK1, ENPP1, EPB41L2, EPHB1, EPHB2, ERBB2, ERBB3, ESX1, ETS1, F2R, FBXO8, FGD1, FGF17, FGF2, FGF4, FGF5, FGF9, FGFR1OP2, FOXO3, FRS2, GJA1, GLI2, GLS, GNA14, GNAI1, GNAI2, GNG2, GOLGA1, GRAP2, H2AC20, H2AC6, H2BC26, H3C1, H3C4, HBEGF, HDAC6, HELLS, HENMT1, HES7, HMOX1, HPN, HTR7, IFNA14, IGF1R, IL10, IL12A, IL1RAP, IL27RA, IL6R, JAK1, JUNB, KALRN, KAT7, KCTD6, KDR, KIF21A, LIPE, LMAN1, LMBR1, LMX1A, LONP2, LOXL2, MAP2K1, MAP2K3, MAP2K6, MAPK1, MAPK9, MCF2L, MED12, MED13, MEF2D, MGAT3, MIS18BP1, MOV10, MYB, MYC, MYLK, MYO18A, NAMPT, NCK2, NCOA2, NDST1, NME1, NMI, NOCT, NPPB, NR3C1, NRG1, NSDHL, NTF3, NTN4, PAK1, PAK6, PARP14, PDE4D, PHAX, PIK3CD, PIK3R2, PIK3R3, PLA2G4E, PLAC8, PLAU, PLCB4, PLCG2, PLXNA1, PLXNA3, PLXNA4, PMAIP1, POLD2, POLE, PPP2R1A, PPP2R1B, PREX1, PREX2, PRKACB, PRKCE, PRKCH, PRKCI, PSMD7, PSMD8, PTK2, PTN, PXN, RAC1, RAC2, RAD50, RASA3, RASSF1, RASSF5, RBL2, RDH16, RGMB, RHOA, RPS14, RPS17, RPS6KA2, RPS6KA3, RPS6KA5, RUNX2, RXRA, SC5D, SEMA6C, SH3GL2, SHH, SIN3B, SLC32A1, SLC38A1, SLC8A1, SMAD1, SMAD2, SMPD2, SMPD3, SNRPN, SOCS3, STARD3, STAT5A, STAT6, STMN1, STS, SUFU, SULT1E1, SYK, TFE3, TIMP1, TLE4, TNN, TNS4, TP53, TRIM24, UBC, VAV2, WIF1, WNT11, XPO1, YES1, YWHAQ, ZMYM2

Column: 427_2023_709_MOESM4_ESM.xlsx-SOX2_targets_enrichment-Unnamed_14
Caption: goal, we first performed enrichment analyses on the lists of the known targets of **4**  Supplemental data file 4. GO analyses of TFs KLF4, MITF, NR3C1, and SOX2. (XLSX 2673 kb)
Genes (244): ABL1, ACTN1, ADARB1, AKT3, AMOTL2, AP1S2, ARHGAP4, ARHGAP5, ARHGDIA, ARHGDIB, ARL6IP5, ATG14, BACH1, BGLAP, BMP4, BTC, CA4, CADM3, CAPN9, CASP3, CASP6, CASP9, CCN2, CCND1, CD38, CDC20, CDC26, CDH2, CDH3, CDH4, CDH5, CDK5, CER1, CHEK1, CHEK2, CREB3L2, CSNK1D, CSNK2A1, CTNNA1, DAPK3, DCC, DCN, DCT, DDIT3, DDX17, DPF3, DPYSL2, DPYSL4, DVL2, EDN1, EFNB2, EGFR, ELK1, EOMES, EPB41L3, EPHA7, EPHB2, EPHB4, ERBB4, EREG, EVL, FGF4, FGF5, FGF9, FOXD3, FOXO1, FRAT2, FYN, GAB1, GAB2, GATA3, GIT1, GJA1, GNA13, GNA15, GNAI1, GNG4, GNG8, GPX2, GRB14, GRB2, GYS1, H2AC4, H2AC6, H2AC7, H3C1, H3C6, HBEGF, HDAC7, HEY1, HEY2, HGF, HK2, HLA-G, HTR2A, IFI30, IL10, IL12B, IL2RG, IL6R, IRX4, ITGAV, ITGB8, JAK3, JUNB, KCNH8, KCNK10, KDR, KIF21A, KIF21B, KIF5A, KIT, KLF15, KPNA2, LAMC2, LBP, LDHC, LEPR, LIPC, LIPE, LIPH, LRRFIP1, LYPD3, MAP2, MAP2K1, MAP2K3, MAPK9, MECP2, MED1, MED14, MED4, MSH2, MT2A, MYC, MYLK, MYO10, NAMPT, NCBP1, NCK2, NCOA1, NCOR1, NDST4, NEK2, NR3C2, PAK1, PARP9, PDGFB, PDK3, PDPK1, PEG10, PGRMC2, PHLDA1, PIAS3, PIK3CA, PIK3R1, PIK3R2, PIK3R3, PIP4K2A, PIP5K1C, PITX2, PLCE1, PLCG1, PLXNA3, POM121, PPP1CC, PPP2R1A, PPP2R1B, PRDM2, PREX1, PRKACB, PRKCA, PRKCE, PRKCH, PRKCI, PSENEN, PSMD7, PTK2, RAC1, RAC2, RALBP1, RAP1B, RASSF1, RCBTB2, RFC5, RGS2, RGS4, RGS9, RNF144B, RNF43, RPL21, RPS11, RPS14, RPS6KA2, RPS6KA3, RPS6KA5, RUNX3, RXRA, RYR3, SALL4, SERPINB3, SERPINF1, SFRP1, SH3GL2, SIN3B, SLC15A2, SLC34A1, SLC39A8, SMAD1, SND1, ST3GAL4, STAP2, STARD5, STAT5A, STK10, STMN1, SYK, TBL1X, TFDP1, TGFBR2, TH, THBS1, TIMP1, TNFSF11, TNN, TP53AIP1, TP63, TRIM24, TUBA1A, TXNIP, UBB, UBC, USP8, VAV2, VAV3, WASL, WDHD1, WNT3, WNT5A, WWOX, YBX1, YWHAQ, ZIC1, ZMIZ1, ZMYM2

Column: 427_2023_709_MOESM4_ESM.xlsx-SOX2_targets_enrichment-Unnamed_15
Caption: goal, we first performed enrichment analyses on the lists of the known targets of **4**  Supplemental data file 4. GO analyses of TFs KLF4, MITF, NR3C1, and SOX2. (XLSX 2673 kb)
Genes (262): ABL1, ACLY, ADRA2A, AGO3, AIFM1, AKAP13, AKT3, ALCAM, ALDH1A1, ANKRD1, AP1S3, APH1A, ARHGAP5, ARHGAP6, ARHGDIA, ARHGDIB, ARID2, ARL13B, ARSA, AXIN1, BAIAP2L2, BCL2, BDKRB2, BID, BOK, BTRC, CA6, CADM1, CAPZB, CASP3, CASP9, CBLB, CCND1, CDC20, CDC26, CDC27, CDH1, CDH2, CDH24, CDH3, CDH4, CER1, CFL1, CHEK1, CHEK2, CHTF8, COL2A1, COPS7A, CREB3L1, CREB3L2, CRKL, CSNK2A1, CSNK2A2, CTCF, CTNNA1, CTSL, CUX1, DAG1, DAXX, DDX5, DNAJB9, DOCK10, DPYSL3, DRAM1, DSP, DST, ECT2, EDAR, EEF2K, EFEMP1, EGFR, EML4, ENPP1, EPHB3, F11R, FDFT1, FGF5, FGF9, FOXO1, FRAT1, FYN, GAB1, GAST, GNA11, GNA13, GNAI1, GNG13, GRB2, H2AC4, H2AZ1, H2BC26, H2BC9, H3-3B, H3C1, HBEGF, HDAC7, HEY2, HGF, HK3, HLA-E, HLA-G, HSP90AA1, HTR7, HYAL2, IER5, IFIT1, IGF1R, IGFBP3, IL12B, IL13RA2, IL6R, ISL1, ITGAV, ITGB8, JAK1, JAK3, JUN, JUNB, KAT2B, KAT7, KDR, KIF21A, KIT, LAMC1, LEFTY1, LHCGR, LMCD1, LONP1, LRRFIP1, MAGI3, MAN1A1, MAP2K1, MAP2K3, MAPK1, MAPK4, MED1, MED13, METTL3, MKNK1, MMP7, MT2A, MYB, MYC, MYCN, NANOS3, NCAM1, NCDN, NCK2, NCOA1, NCOA2, NCSTN, NDST4, NFATC3, NKX3-1, NPHP4, NREP, NRG1, NRG2, PAK1, PARD3, PARP8, PDE4C, PDE4D, PDE6A, PDGFA, PDHA1, PDK1, PDPK1, PIK3CA, PIK3R1, PIP4K2A, PITX2, PLA2G4A, PLA2G4E, PLAU, PLCE1, PLCG1, PLXNA4, PMEPA1, PMVK, PPP1CC, PPP2R1A, PPP2R1B, PRDX1, PREX1, PRKACB, PRKCA, PRKCE, PRKCH, PRKCI, PSMD1, PTK2, PTPRF, RAC1, RAC2, RACGAP1, RAF1, RAP1B, RASSF1, RASSF4, RASSF5, RBPJ, RDH13, RFC3, RGS4, RGS6, RHOA, RPS11, RPS17, RPS19, RPS6KA2, RPS6KA3, RPS6KA5, RRAS, RUNX1, RUNX2, RXRA, SEC14L1, SEMA6A, SERPINB3, SERPINB4, SERPINF1, SESN2, SESN3, SHH, SIX2, SKP2, SLC2A1, SLC32A1, SLC6A15, SOX2, SOX9, SPP1, STARD6, STK10, SYK, TAF1B, TBL1X, TBP, TCF7L1, TCL1A, TFAP2A, TGIF2, TIMP1, TLE3, TNFSF10, TNFSF11, TNR, TNS4, TP73, TRIM28, TSC22D1, UNC5A, VAV3, VHL, WASL, WNT3, WNT4, WWP1, ZFYVE16, ZIC1, ZNF281

Column: 427_2023_709_MOESM4_ESM.xlsx-SOX2_targets_enrichment-Unnamed_16
Caption: goal, we first performed enrichment analyses on the lists of the known targets of **4**  Supplemental data file 4. GO analyses of TFs KLF4, MITF, NR3C1, and SOX2. (XLSX 2673 kb)
Genes (250): ACAA1, ACOT8, ACTN1, ACVR1, ADAM17, AGO4, AKAP13, AKT3, ALCAM, AMOTL1, AP1S3, AP2M1, ARG2, ARHGAP35, ARHGDIB, ARHGEF10, ARID5B, ATF6, AXIN2, BAIAP2L1, BOK, BTRC, CA9, CAPNS1, CASP10, CASP3, CASP9, CCND1, CCND3, CDC27, CDH1, CDH3, CDH4, CDON, CFL1, CHEK1, CHEK2, CHORDC1, COL4A2, COX8A, CPT1A, CREBBP, CRKL, CSNK1E, CSNK2A2, CTBP2, CTSD, CXADR, CYP1B1, DAPK1, DDIT3, DLL4, DOCK11, DPYSL5, EGF, ERBB2, EREG, FBXO4, FBXW7, FGF2, FGF5, FGF9, FNTA, FRAT1, FRAT2, FZD1, GAB1, GAB2, GATA3, GIT1, GJA1, GNA12, GNA15, GNAI2, GNAQ, GRAP2, GRB14, GRIN2A, GSN, GTF2F2, H2AC14, H2AC6, H2AC7, H2AX, H2AZ1, H2BC26, H3C7, HADH, HGF, HLA-E, HMOX1, HOXA1, HPCAL1, HSP90AA1, IFNG, IGF1R, IL12A, IL13RA2, IL1R1, IST1, ITGAV, JAK1, JUN, JUP, KAT6A, KDR, KIF21B, KLF2, LAMC2, LDHB, LMAN1, LMNA, LRRFIP1, MACROH2A1, MAGI1, MAP1B, MAP2K1, MAP2K3, MAP2K6, MAP3K8, MAPK1, MBP, MCF2L, ME1, MEF2B, MET, MGAT1, MT2A, MYB, MYC, MZF1, NCK2, NCOA1, NCOA2, NDST3, NFATC2, NKX3-1, NRG1, NRIP1, NT5E, NT5M, NTRK2, OIP5, OTX2, PAK1, PAK5, PDE4C, PDK1, PDPK1, PIAS4, PIK3CA, PIK3R1, PIK3R2, PIP4K2A, PITX2, PLCB1, PLCG1, PLXNA3, PMEPA1, PODXL, POLE, PPP1CC, PPP2R1A, PPP2R1B, PPP2R5A, PRKACB, PRKCA, PRKCE, PRKCI, PRKCQ, PRKG1, PRSS3, PSMD1, PSMD7, PTBP2, PTGIS, PTPRZ1, RAC1, RAC2, RACGAP1, RAF1, RAP1B, RBFOX1, RBP4, RBPJ, RFC4, RGMA, RHOA, RPL9, RPS14, RPS6KA2, RRAS, RUNX1, RXRA, RXRG, SC5D, SCN1A, SCN9A, SERPINB4, SERPINF1, SESN2, SHH, SKP2, SLC16A1, SLC18A2, SLC34A1, SLC6A14, SLIT2, SMPD2, SOX5, SOX8, SOX9, SPHK2, SPINT2, SRGAP1, ST3GAL1, STARD7, STAT3, STAT5A, STMN1, STX2, SUMO1, TBL1XR1, TFAP2B, TFE3, TFEB, TGIF1, TLE2, TNFSF10, TNR, TNS1, TP63, TP73, TRIB3, TRIM24, TRIM28, UBC, UHMK1, UNC5A, VEGFC, VPS39, VRK2, WDHD1, WNT4, WNT5A, WSB1, YBX1, YWHAG, ZFP36, ZFYVE16

Column: 427_2023_709_MOESM4_ESM.xlsx-SOX2_targets_enrichment-Unnamed_17
Caption: goal, we first performed enrichment analyses on the lists of the known targets of **4**  Supplemental data file 4. GO analyses of TFs KLF4, MITF, NR3C1, and SOX2. (XLSX 2673 kb)
Genes (248): ACAP1, ACOT9, ACTN1, ACTR3B, AKT3, ANGPT1, ANKFY1, AP2M1, ARG2, ARHGAP4, ARHGDIA, ARID5B, AXIN1, BAIAP2L2, BCR, BTC, BTRC, CA13, CA8, CADM2, CADM3, CAMK2B, CASP10, CASP6, CCND1, CD36, CDC23, CDH1, CDH2, CDH3, CHEK1, CHEK2, CLDN11, CPSF6, CPT1A, CREB3L4, CREBBP, CSNK2A2, CTNNA1, CTNNA3, CUL1, CXCL12, DAG1, DAXX, DCC, DHDDS, DKK1, DLL1, DNM2, DPYSL2, DPYSL4, DSP, EBF1, EDIL3, EED, EFHD2, EGF, ENPP3, EPHA4, ERBB2, ERP27, F2R, FBXO5, FBXW11, FGF3, FGF9, FGFR1OP2, FGFR2, FOS, FOXD3, FRAT2, FRS2, FZD1, GAB1, GAB2, GNA13, GNG10, GNG2, GNG8, GRB2, GTF2F2, GYS2, H2AC14, H2AC4, H2AC6, H2AX, H2AZ1, H2BC26, HES6, HGF, HLA-G, HMOX1, HOMER3, HOXB1, IFIT2, IGF1R, IGFBP3, IL6R, IL6ST, ILF2, INTU, IQSEC1, IRAK1, ITGA3, ITGAV, JUN, JUNB, KCTD6, KDM2B, KDR, KIF21B, KLF5, LAMC1, LBP, LCK, LGALS1, LY6E, MAP2K1, MAP2K3, MAP2K6, MAP3K1, MAPK1, MCF2L, MEF2D, MGAT2, MRPL15, MSX1, MYB, MYC, MYL1, NAMPT, NCK2, NCOA1, NCOA2, NCSTN, NDST3, NEFL, NEO1, NFATC2, NFATC2IP, NFRKB, NR3C1, NRG1, NRG2, NUP62, NUP93, PAK1, PASK, PDK1, PDPK1, PER2, PHLDA2, PIAS3, PIAS4, PIK3CA, PIK3R1, PIP4K2A, PLAU, PLCB1, PLCB4, PLCG1, PLEKHG3, PMAIP1, PMEPA1, PPP1R16B, PPP2R1A, PPP2R1B, PREX1, PRKACB, PRKAR1B, PRKCA, PRKCH, PRKCI, PSMD7, PTGIS, PTK2B, RAC1, RAC2, RACGAP1, RAF1, RASSF5, RASSF6, RBBP7, RGS2, RGS3, RHOA, RHPN2, RIPK1, RIPK2, RPL7, RPS17, RPS18, RPS6KA2, SALL4, SCN1A, SERPINB1, SFMBT1, SFPQ, SH3GL2, SIK1, SIRPA, SKP2, SLC16A7, SLC6A15, SLC9A2, SMAD1, SMYD2, SNURF, SOX9, SRC, SRGAP3, ST3GAL2, STAT5A, STMN1, SYK, TBL1X, TBL1XR1, TCF7L2, TGFA, TGFBR2, TGIF1, THEM4, TIAM1, TICAM2, TIMP2, TJP2, TLE1, TLE4, TNN, TNR, TNS4, TP53, TP53INP1, TP63, TRIB3, UBB, UNC5B, VAV3, VEGFC, VPS36, VPS72, WASL, WNT3, WNT5A, WWOX, ZIC2, ZNF19, ZNF444
